Paper: PMC4101754
Gene lists read by software from the paper's tables and supplementary files (Rummagene). Names were converted to human gene symbols, whatever the organism studied; row order is not kept.

Column: cam40003-0632-SD1.docx-1-Table_S3A
Caption: ratios, using receiver operating characteristic (ROC) curve analysis. The primer sequences are listed in **Table S1**  Table S1. Primer sequences of RT-PCR for HOTAIR quantification as well as GAPDH and ACTB as controls. Also, primers for RNAi experiments are shown.Table S2. Univariate and multivariate analysis of DSS and RFS/DFS.Table S3.HOTAIR expression mainly associated with genes contributes to cell adhesion
Genes (66): ADAM9, ADGRG1, AGT, AMBP, ANOS1, ASTN1, BCAM, CCR8, CD96, CDH23, CDHR5, CHST10, CLDN11, CLDN19, CLDN22, CLDN3, CNTNAP2, COL16A1, COL20A1, COL6A3, DCBLD1, ECM2, EFS, EMB, ENTPD1, FREM3, GATA1, HAPLN4, HSPG2, IFT25, IHH, ITGB3, JAM2, JAM3, JAML, LAMC3, MUC4, MUC5AC, MYBPC1, NCAM1, NECTIN1, NFASC, NID2, NLGN3, NRCAM, NRP1, NRP2, NRXN2, PCDHA1, PCDHA10, PCDHA6, PCDHGA12, PCDHGB7, PCDHGC3, PKP4, PLXNC1, PTPRS, PXN, SELE, SEMA4D, SEMA5A, SIGLEC1, SIGLEC14, SRCIN1, SRPX2, TROAP

Column: cam40003-0632-SD1.docx-2-Table_S3B
Genes (42): AMIGO2, AMTN, ARHGAP5, ARVCF, BTBD9, CCL4, CD24, CDH10, CDHR4, CLDN10, CNTNAP3, COL14A1, COL28A1, COL9A1, CTNNA2, CTNNA3, DEFB118, DSC3, FAT4, FBLN5, FER, FERMT3, FN1, IGFBP7, ITGB2, ITGB8, KITLG, NELL2, NTM, OPCML, PARVG, PCDH11X, PCDH11Y, PCDHGB4, PCDHGC4, PDPN, PKP1, PTK2B, SDK2, SIRPG, SPACA4, THBS3
